Paper: PMC5611836
Gene lists read by software from the paper's tables and supplementary files (Rummagene). Names were converted to human gene symbols, whatever the organism studied; row order is not kept.

Column: v1.xml-Table_2-Subtype
Genes (8): IL10, IL17A, IL1B, IL2, IL27, IL4, IL6, IL7
